Paper: PMC8629390
Source: Rummagene, which extracts columns of genes from supplementary tables. Genes are given as human symbols even where the study used another organism, and not in the table's order.

Column: pgen.1009909.s006.xlsx-HEK_BirA_BirA-NLS_as_controls-PreyGene
Caption: filtered our ATRX-associating proteins against proteins identified with the NLS-BirA* dataset (Fig 1B and **S1 Data**)  BioID analysis.(XLSX)  Click here for additional data file
Genes (1561): NCAPH, BCORL1, LIMA1, FGB, RFC1, DNAJC17, ARCN1, TTC33, EPB41, PLIN3, VCPIP1, CHMP2B, ZNF644, AFF4, ZNF518A, NDRG1, PHB1, BICRA, USP7, RBM34, IWS1, ACOT1, POLA1, AATF, RPL29, PCBP1, FOXK2, TEX10, E2F6, YY1, CCT4, RPL34, UNC45A, HNRNPU, BOLA2, MRE11, DHX15, MPP1, KRT5, PDS5A, SART1, LCOR, COPS7A, DDX42, RIOK1, TIMM50, NME1, ATR, PTBP1, DIS3, DDX23, THOC2, MED27, NOL6, EEF2, DDX52, NKAPD1, RPS14, ALYREF, SMG7, CSN2, TARDBP, DHPS, ATAD2B, CAPZA1, ARK2N, RBM6, MCM7, MGA, HM13, KIF2C, ZNF711, PNISR, MIS18A, PLEC, EXOC4, PIAS4, ZC3H11A, TMEM33, BEND3, ZMAT2, FLYWCH1, SRP14, SLC16A1, SF3B2, FN1, TKT, KPNB1, KMT2C, RALY, SMARCC1, TFAP2B, DDX3Y, SUPT6H, GTPBP4, BAZ1B, LAS1L, INTS1, FNBP4, RPS11, CDK2, TOP1, TELO2, MORC3, PHGDH, INCENP, PPP6R3, HSPA1L, GPKOW, TRIM25, ZBED4, HOXA13, HSPA9, C1orf52, TXN, CUEDC2, CDC7, HEXIM1, COX17, RRP8, MYH9, RNASEH2A, MB21D2, DNAJC9, PECAM1, BACC1, BMS1, ATF3, PRKDC, NAT10, TOP2B, NRBF2, CGNL1, PIAS2, INTS9, UTP4, CWF19L2, NOL10, EHMT2, RAD54B, PRR14L, ACTA1, KIF18B, RFX2, ADAM8, KRT13, EPB41L2, MBD2, MYSM1, WDR73, RADX, KRT9, HNRNPM, LIG3, CHERP, GTF3C3, FSAF1, SHTN1, NOLC1, KRT6C, JPT2, HRNR, SGO2, BRIX1, MIDEAS, TET1, CDK1, CBX2, TFIP11, CAD, TUBA1A, SRRT, SET, SIN3B, RPL4, CRNKL1, CLINT1, SERBP1, MDN1, RMP64, RANBP2, RPL9, SETX, MTPN, TASOR2, MSL3, MED8, DSP, LIN54, SAMHD1, CDK12, ASPM, NUMA1, PRPF40A, BUD13, CAPZB, USP15, FTSJ3, CWC25, SUB1, MYBL2, SLBP, EDC4, CDC123, PPP2R2A, ZNF708, CSTF2T, SARNP, PDLIM3, FAAH, USP1, RPS9, HJURP, PSMC4, PRPF8, ACOT7, TCP1, STAU2, MTA2, NONO, GTF2E2, SHROOM3, NOP2, CTNND1, MLLT1, SCAF8, MARS1, ARID1A, RPL13, SIX4, CALD1, UBE2O, CTCF, INTS12, BRWD1, FTO, RAD51AP1, SNRNP200, KIF18A, POLDIP3, NUCKS1, HACD3, TFE3, MSH6, DDX10, ZNF830, HNRNPK, HINT1, UBA2, RBM12, KDM5A, ZNF493, SRCAP, ZNF512B, SUGP2, EIF3D, QSER1, NUP133, ZFP82, HOXD10, ZHX3, TRIP12, ZNF516, XRCC1, WDR33, RRP15, NHLRC2, HNRNPAB, RECQL5, RBM41, CHMP4B, RPS3A, THOC7, KHSRP, WWOX, KAT6A, DHX9, WAPL, FOXM1, PMS2, BRD3, CD2BP2, HDGFL2, MTA3, STRBP, DNAH10, SMARCA5, PRDM2, HSF2, NOP53, SNRPA1, RAVER1, DST, RPS27, TCF7L2, UTP14C, ZC3H4, ZNF813, ARID4A, HMGB1, ZNF254, CIAPIN1, CSNK1E, DHX38, SETD2, KDM3B, PEF1, VBP1, RNF8, WDR18, CORO1B, TFAP2A, ZNF362, CACUL1, UFC1, ZNF195, GPATCH4, BAP1, PAPOLA, RPL5, EIF4H, FBL, ZNF273, GNL3, SYMPK, HDLBP, CDKN2AIP, PGLS, SNRPD3, KRT2, NUP50, ZNF85, DKC1, KIN, PARP1, TRAP1, LRTM3, FN3KRP, THAP4, RBBP6, PRRC2B, SCAF1, STAT3, UFD1, XRN2, HIVEP1, NFATC2IP, CCDC174, PRRC1, BRCA2, NSD1, TAF7, NOC3L, CCT2, AHCTF1, TXNDC9, TYRO3, REV3L, DR1, ZBTB9, AHNAK, VPS72, CRK, UVSSA, JUN, PCF11, MBD3, PRSS1, PPP2R5D, RPL8, CIC, EIF2S1, PUS7, LIG1, EIF4G3, CAST, NEDD8-MDP1, RING1, UBA52, FBXO5, CHD6, PCMT1, CDC5L, TBX18, SCIN, KRI1, GTSE1, FLYWCH2, GPX1, KIF20B, UBN2, LYPLA2, C9orf78, H2AZ1, DYNC1H1, PAXBP1, LCE2A, ICE1, WTAP, PFN1, ZSCAN21, SPC24, RPS25, IRS4, DDX59, THRAP3, MAPRE2, DHX37, NOL11, UCHL1, C1orf174, XPC, TRIM33, KIF5B, XRN1, NOSIP, ZNF267, RACK1, PSMA4, CSTF2, BUB1B, H2AC19, PPAN-P2RY11, SRBD1, ZNF93, DSN1, RLF, LIN9, ARFGAP1, RBM22, RANBP3, MNAT1, STK38, EP400, CCT6A, SAP30BP, SDAD1, YEATS2, EIF3G, TUBB6, ACIN1, ZNF675, NARF, SRSF3, SLK, TRIM28, FGFR4, ZNF174, RBM33, RPL11, USP48, TBL3, SUMO2, ZCCHC8, ZBTB10, FLNB, DDX21, SF3B1, ARF1, DNAJB1, EDF1, GTF3C1, CPSF6, ZDBF2, FOXG1, RPS16, ZNF91, BDP1, SIN3A, PHF23, TMPO, RSF1, RAD21, TTN, TECR, SLFN11, MAZ, HNRNPA0, LTV1, RBM17, USP28, NIPBL, PES1, CEBPZ, WAC, RPL22, VIM, DDX46, CHD3, ZBTB11, TRMT5, NSUN2, TFAP4, RRP1B, AFDN, KANSL1, QRICH1, NASP, TLK1, ZNF226, ZMYM2, ZNF568, SRSF4, DNMT1, DTL, FGA, C1orf198, MCM3, SEC61A2, EIF4G1, ZCCHC9, IPO5, TIPIN, DOT1L, CBX3, NOL8, HNRNPR, TTK, PHF8, SPART, DEPDC1B, ERCC5, NXF1, ARID4B, XPO5, CDK7, MASTL, H1-4, ECT2, NCOA6, RPL18A, ZKSCAN4, PSMC5, XAB2, TOX4, TAF3, PABIR2, CHD7, PDLIM5, NOP58, ZNF318, BRD1, ZNF703, KRT16, ZNF92, PSMC2, ZFHX4, RANGAP1, ZBTB33, PSMD8, POLH, RRS1, GLOD4, COMMD8, YLPM1, FGF13, PPIL2, FASN, HSP90AB1, HAT1, RPN2, BAZ2B, ZNF609, HAP1, ANAPC4, NANP, DDX50, EYA3, YWHAZ, ANKHD1, TXNL1, GTF3C4, BRPF3, FIRRM, IRF2BP2, PRPF6, ANKRD17, KMT2D, EPAS1, CASP8AP2, CCDC171, NR2C2, RPLP2, ORC2, DHX8, NPLOC4, HCFC1, MORC2, RRP12, SURF6, TIMELESS, TRIR, SREK1, SAFB2, RPL19, HP1BP3, VDAC2, RHEB, CCT3, PRMT2IP, RPL24, UIMC1, TP53, HNRNPL, TAF15, NFRKB, RSRC2, FIP1L1, IGBP1, H2BC18, SF3A3, NEDD8, HEATR1, RFX1, SFPQ, YTHDC2, SLC25A6, FAM32A, TSHZ3, FOXC1, UNG, BPTF, SNCA, CHD9, GCN1, TOP1MT, WBP11, PARK7, CBX4, PCM1, ATAD2, PHF6, TASOR, DEK, PSME3IP1, NAP1L4, ICE2, ASXL3, CEP170, SRP68, ZNF384, NUDT21, RBM39, CTNNAL1, PTMS, SMCHD1, EPB41L3, GPATCH8, BCL7C, HMG20A, CDK13, CCNA1, EXOSC9, ZKSCAN3, HNRNPC, ZFC3H1, SBNO1, NCOR2, NBN, YY1AP1, CCT8, UTP18, PUF60, RNF169, FUS, UBR7, ZNF592, SAP18, ARGLU1, PCNP, NFIA, PCBP2, UTP3, RPS6KA2, GCFC2, EMD, ZEB2, PPIL4, SNRPE, SMARCE1, RPS8, ZNF292, MAP4, PPP4R3A, BCL11A, MTREX, CENPC, ZNF136, CAPZA2, BCL7A, PSIP1, EPS15L1, MITF, AASDH, ZNF12, KANSL3, EBNA1BP2, ZNF280D, PIAS1, TCOF1, CBX8, PRMT7, ARNT, ELAVL1, KMT2B, N4BP1, RCC2, MFAP1, VARS1, CTR9, MTA1, PGAM2, ACTB, ZNF420, UTP14A, AP3D1, SGO1, SRRM2, NEK9, PDCD5, PRDX1, LSG1, FAAP20, SNAPC4, CUX1, PRC1, SLX9, DNAH14, HNRNPD, LEF1, FLNA, CCDC47, RPS6KA5, JMJD1C, ZNF8, H2BC26, TTLL12, RPL14, PPP4R3B, BUD31, VRK1, MYBBP1A, TBCB, CDC73, SETD1A, MBTD1, PRPF31, ZNF281, MT-ATP6, C12orf57, GTF2A1, SMARCA1, IRAK1, THOC3, NUP107, ERICH1, ZC3H15, THBS1, IMP3, ZNF655, NUCLEOLIN, ACACB, BLM, CRKL, SUGT1, DDX41, CDK3, CCDC43, EFHD1, GPATCH1, CSN3, ZBTB21, ZNF146, TAF6, DLGAP5, MECP2, SMARCA4, RGPD6, DEAF1, SAFB, RANBP6, ZNF512, ARL2, EEF1B2, DRC8, TLN1, ILF3, LRRC41, RNASEH2B, GEMIN5, API5, CHAF1A, GNL3L, SDE2, PDIA3, LYZ, TUFM, NR2C1, NACA, LBR, ZNF687, TNPO2, UBN1, RPL10, DCLRE1B, RFX5, MPHOSPH10, MCM6, USP5, NSD2, TERF2, CDCA8, TUBB4A, RBM20, AKAP1, MCCC1, PCCA, DCD, ZC3HC1, AHSA1, ELOA, CCT5, SNAP29, WRAP73, IPO7, GART, C19orf47, HSF1, MCM3AP, CHD2, CBX1, CMTR1, DVL2, OGT, ELP4, CHMP5, FUBP3, STEEP1, PC, RBM19, TCF3, TSNAX, TUBB, HNRNPCL1, NUP214, HMCES, ELF1, TNPO1, TPX2, GTF2I, PCYT1A, SCAF4, FANCI, RGPD4, RNF168, HMGA1, TNFRSF4, PHF3, POLR3C, PRPF3, RBBP4, WDR36, MBIP, GSR, GNB1, WDR3, GTF2H2C_2, PMS1, ATXN2L, SLC25A5, ACLY, RPL7, KIF22, ZNF680, RUVBL1, EIF5A, RB1, HDGF, ZEB1, FHL1, SLC1A5, DNTTIP2, PLXNA3, SRSF11, H2BC17, HYPK, MED1, ZNF507, SUPT5H, MEF2D, CD2AP, EME1, ZNF638, DDX54, USP36, REXO4, DDX31, JADE3, PARN, CSN1S1, DDX27, EHMT1, CFL2, RECQL, ARID3B, IFIT5, L3MBTL3, ZNF528, SMTN, NELFA, RNF20, ATP5F1A, ATP2A2, COPG1, HUWE1, RPS20, SON, ZNF780A, RPL6, NCBP3, NPM1, PPP1R2, PAPSS1, NSRP1, HSP90B1, LMNB1, RBMX2, FRG1, MPHOSPH8, MICAL3, ATF7IP, POTEE, FAN1, ZNF160, RPL21, TPR, CWC27, ENO1, HELLS, PCMTD2, ZNF217, TCERG1, ILKAP, ZNF207, GATAD2B, AGTPBP1, E2F8, SLC25A3, TFDP1, HSP90AA1, LARS1, SALL1, ANLN, BOP1, CHD8, LALBA, MSH2, EMG1, WARS1, AKAP8, ZNF280C, WRN, DDX11, ASF1B, MCM4, ENOX2, PHF20L1, STAT1, H3C15, PNN, ADNP, POLD1, CREB1, SSB, EFHD2, KRT6A, ANGEL2, PDS5B, TFDP2, SAP130, RPRD2, POLA2, PRDX6, ZC3H18, ARF4, TCF20, EXOSC10, POGK, RFC4, BRD8, RTF1, ARL6IP4, LCE1D, CCNT2, SART3, COPA, RPS28, PSMD4, NCOA3, ERC1, SCML2, CBX5, RAD18, BOD1L1, TMOD3, STT3A, PDAP1, C11orf58, NELFCD, ZMYM1, ACACA, PHF12, CDC40, EMSY, YKT6, MATR3, ELAC2, TSR1, MECOM, KDM3A, COPB1, OGA, HTATSF1, ZZZ3, POM121C, GON4L, ZC3H13, ERBIN, SRSF5, RP9, DDX49, SRSF6, COIL, RBM11, ZMYM4, OTUD5, HLCS, ZNHIT6, STAU1, PSPC1, NBR1, XRCC5, PCCB, SMAP1, SOX9, CKAP5, ZNF148, BYSL, PSMD1, ANXA1, HDAC5, SLX4, GTF2F1, CDC23, PPP1R10, BRD2, UTP11, BRD4, SPDL1, TIPRL, ARHGAP11A, IPMK, HMGN2, ENSA, NUDC, FOXK1, MAK16, CCT7, GTF2F2, DUT, SNX1, NR3C1, PWP2, PKM, PINX1, CENPH, CNIH4, PHF2, WIZ, GTF2B, HNRNPUL1, BRIP1, PPP1CA, CSTPP1, ACOT9, NACC1, EPHA2, WIPI2, CSDE1, ASXL2, SNW1, TUBA1B, ELL, PTPN11, UBFD1, AP2S1, DVL3, PHC3, WRNIP1, EIF5, BRD7, HNRNPA3, MAGOH, NUP153, RPL23, PDCD4, DPP4, RAI1, HLTF, SFSWAP, ZNF629, TXNDC5, DHX34, FLI1, ATRX, KIF4A, CDK11B, PRDX2, RPS3, TLK2, MNDA, PPIA, SYNCRIP, SF3A1, MNX1, PLPBP, BCL2L2-PABPN1, RNGTT, RNF113A, U2SURP, SKA3, EEF1A1, KIF23, KDM2B, GTF2E1, ZBTB4, SIRT1, ZNF257, SDCBP, PSMD12, TXNDC12, STAG1, KBTBD7, LDHB, NCAPD3, CENPF, MLH1, ZGRF1, CCNT1, DNMT3A, ZNF429, CPSF3, CDCA5, ZNF536, EIF4A1, DVL1, CHD4, CCNB2, DCAF13, TTC28, HSPH1, HDAC1, YTHDF2, YWHAB, SF1, DHX16, MCM10, BAG2, SATB1, WDR43, TOP2A, WDR5, FAM50A, DACH1, EPRS1, ITPR2, CNN2, INPP5F, ARPIN-AP3S2, STRAP, RPL18, ZSCAN20, HPRT1, RPL27A, CFDP1, VCL, DDX39B, GIGYF2, ZC3H14, CFAP298, KHDRBS1, NOPCHAP1, ALDH18A1, RPS23, MYO1B, PPM1G, ANP32E, HNRNPA1, ATG4C, SLC4A1AP, TAGLN2, UHRF1, MSH3, ETAA1, KRT10, RBM28, ESF1, KNOP1, PRCC, MEPCE, PRRC2C, UQCRC1, RSBN1, ZC3HAV1, DDX56, MUC19, BAZ2A, ALMS1, RSBN1L, MRTFB, RACGAP1, ZNF107, MKI67, POLR3D, CDC27, KBTBD6, KMT2A, HNRNPA2B1, NOP56, CSTB, SRFBP1, AHR, ALG13, APBB1, CENPE, PRRC2A, RPS15A, TCEA1, ALKBH5, ELF2, EIF4B, CAND1, CCNK, MLLT6, RPAP3, GATAD2A, HBS1L, DAXX, ZFP91, SALL2, WDR76, ESS2, CLSPN, BCCIP, NCOA2, GMEB2, FUBP1, DIDO1, PBRM1, PML, CENPT, ZNF608, XIAP, INTS4, RPS6, TRIM24, TP53BP1, HSPA5, DDX17, DROSHA, DPY30, HDAC2, STAG2, NOP14, ATG2B, HNRNPDL, CUL4B, RPS27A, NUSAP1, RBM27, FILIP1L, XRCC6, LCORL, RBMX, PITX2, TUBB4B, ZBTB35, HOXD13, TAF4, SFR1, NOC2L, KDM2A, RAN, ECD, NAP1L1, KPNA4, PSME3, GPALPP1, UBA1, KRT1, ADAR, RIF1, PAEP, KRT6B, JUP, CIZ1, ALB, PPWD1, MCM9, RBBP7, TBCE, UTP20, SMNDC1, SMARCC2, ZNF776, CFL1, KIF4B, PDLIM1, PQBP1, SSRP1, LEO1, KDM4B, ZSCAN18, KRT17, H2AX, EXO1, IK, PHC1, SRPRA, ZNF451, KNL1, NUDT5, DDX55, GMPS, IPO9, CNN3, PSMD11, DDX18, RPL7A, BBX, DGCR8, GSE1, RPA1, H1-2, HSD17B10, NVL, UBXN7, ARID2, RBM5, NPAT, EIF3F, METTL3, EPC2, SCAF11, SSR4, UBTF, E2F3, DDX5, AP3B1, TAF9, NCAPG2, NKAP, CCAR1, VDAC3, INTS13, POLK, SMC1A, TPTE2, POLE, CASZ1, CWC15, NSD3, ARID3A, KRT4, GABPA, HNRNPH2, SUMO4, CHD1, ORC3, STMN1, LZIC, PHAX, PRPF18, TLE3, DDX3X, PRDX3, USP14, MIS18BP1, PRSS3, ESCO2, MBD4, GPATCH11, CDK11A, RPS6KA4, LENG8, SENP6, PFN2, NKAPL, PPM1D, EPPK1, XRCC4, SMARCAD1, BCLAF1, ARID5B, ZMYND8, RREB1, H4C15, LRIF1, BTF3, PTMA, SUPT16H, RNF40, CDCA2, TADA3, CETN2, SENP3, ZNF667, NCOR1, NIFK, KIF2A, KIFC1, OGFOD1, USP27X, PHF10, DHX40, NUDT19, PAK2, BRCA1, HNRNPF, BRF1, MAP1B, CDIPT, NKRF, LRP1B, SUGP1, FAM169A, CWF19L1, DNAJC8, RPUSD2, NCAPG, ERCC1, RPS2, RBM25, RPL3, UBAP2L, TAF9B, RNPS1, MYH10, SPAG7, TFCP2, PARG, PHF14, EIF4G2, TRMT6, PRP4K, HSPA8, LUC7L3, SRRM1, TUBB2A, MSANTD2, KIAA1143, BAZ1A, POGZ, S100A11, CPSF7, H2AC1, PPME1, ERCC4, CCAR2, WBP4, RPS4X, ZNF326, GLYR1, IGF2BP1, PLEKHA1, MDC1, LCP1, ANKRD11, ATAD5, RPL15, RPL17, EZR, RPS7, RSL1D1, UBR4, RPL7L1, PRIM2, SPEN, ZNF106, RARS1, LEMD3, USP22, ABCD3, UBE2M, DFFA, HSPD1, RTF2, ZRANB2, PAPOLG, WDHD1, MAP7D3, MTBP, MYL6, SLF2, GNL2, TRMT1L, PAF1, RBM15, DDX24, HNRNPH1, HNRNPA1L2, ZMYM3, GNAT1, SRSF7, TOPBP1, ARID1B, NUFIP2, KRT14, CCDC25, GLRX3, RBM10, BTAF1, COPG2, RBM26, BRD9, FANCD2, PHIP, PCSK5, NOL9, PDCD11, YJU2, POLD3, WDR70, NELFE, SLU7, CCDC71L, HMGXB4, CCDC71, ZFR, C1orf35, CHAF1B, CSE1L, KEAP1, BCOR, CREBBP, HSPA1A, RGPD3, CACTIN, GTF3C5, LARP1, FEN1, CTTN, TAF1, MACROH2A1, JPT1, CDK8, HAUS6, MICALL1, PTGES3, CHAMP1, NEMP1

Column: pgen.1009909.s006.xlsx-Untransf_HEK_BirA_as_controls-PreyGene
Caption: filtered our ATRX-associating proteins against proteins identified with the NLS-BirA* dataset (Fig 1B and **S1 Data**)  BioID analysis.(XLSX)  Click here for additional data file
Genes (1659): EIF5AL1, H1-4, HNRNPH2, ARL2, PAPOLG, LSG1, HSF1, ARCN1, RFX2, CSTB, RAD54B, RPS3A, PCM1, SGO1, SRSF6, RPL11, THOC3, UBXN7, ARL6IP4, EIF3A, MAP1B, CSE1L, MYBBP1A, RBM34, UBFD1, KBTBD6, MLH1, UBN2, LIMA1, RPL24, PDLIM3, EPS15L1, PRPF40A, DDX56, TCERG1, ACOT7, C1orf52, DCAF13, ZC3HC1, THOC2, CENPC, ALYREF, ZKSCAN4, ZC3HAV1, FTSJ3, HLTF, STK38, RBBP7, CPSF7, ATP2A2, CDK11B, ZGRF1, SNCA, LYPLA2, ZNHIT6, BCL11A, ACLY, TOP2A, FIRRM, NHLRC2, HNRNPU, HNRNPF, CCDC71, PSMD1, PRR14L, NSD3, DSN1, C19orf47, LEF1, RPS27A, C12orf57, PCSK5, SRSF7, ACTB, GEMIN5, RPS15A, RBM39, MTA3, RPL9, NEDD8, STEEP1, DDX59, KIF22, DOT1L, HMG20A, TET1, CBX2, AP3B1, CCT7, STAG2, QRICH1, HM13, CHD8, ZNF254, PCBP2, COIL, PRDX3, ZCCHC9, SREK1, RANGAP1, LCE2A, PINX1, CIZ1, WDR33, PTMS, UTP11, NUP107, SMARCC1, NOP58, LENG8, DDX23, SGO2, CGNL1, RARS1, MLLT6, NCOA2, MSH2, SRPRA, JADE3, RACK1, FAM50A, LBR, DVL3, CCT3, WRNIP1, CHD1, POLR1E, KAT6A, HNRNPA0, SRSF11, RMP64, EPHA2, KMT2B, LRRC41, RPUSD2, HAT1, DCD, UBA1, FASN, CCAR2, KIF20B, DDX24, PDLIM5, DDX18, ARID4A, RPS27, ECT2, NCAPD3, U2SURP, RFX5, ZNF107, CASD1, UBTF, PHGDH, MAP4, NKTR, FBL, MSANTD2, DIS3, FABP5, SUPT16H, YWHAZ, SMC1A, RBBP4, NCOR1, NME1, SNX1, NVL, WDR76, BRD7, CWF19L2, MED1, SMARCA4, TIPIN, MBIP, RNPS1, SOX9, EIF4B, STAG1, CTNNAL1, TOP2B, ZSCAN21, SCAF1, AGTPBP1, UTP20, ACACA, USP22, PCCA, PDIA6, POLD3, SAP18, HOXD13, ZNF629, INTS1, PTK6, TOP1MT, RPS4X, EIF3F, DDX42, ARID4B, CNN3, SDAD1, USP7, PARK7, DRC8, FLNB, DDX11, MDN1, DSP, SCIN, PMS1, BAZ1A, MIS18BP1, PTMA, ZNF362, NPLOC4, ARID3B, BACC1, NFATC2IP, EBNA1BP2, CWC27, MITF, LIN9, USP5, PHF8, EIF3G, PSME3, FOXK2, KDM2B, USP27X, CHD3, OTUD5, RPS16, KIF5B, HNRNPUL1, HSPA8, H2AZ1, SLF2, TIMM50, CETN2, ENOX2, PSMA4, PEF1, URB1, DDX31, TASOR2, KRT33A, LARP4, ANXA2, XIAP, PPWD1, TFAP2A, CFL2, PCMTD2, KIF2C, ZNF420, NCAPH, ATR, PUS7, CHD7, CORO1B, WRAP73, AKAP8, PLIN3, NOLC1, KPNA4, ZNF780B, TP53BP1, CRK, QSER1, ICE2, RECQL, PGAM2, THOC7, ASXL2, DDX46, CUX1, RUVBL1, TCOF1, HSPA5, NCOA3, CIAPIN1, TSR1, LCP1, KDM3B, PIAS2, EIF2S1, CSDE1, CFL1, TXNDC9, KMT2C, KDM2A, RPL23, NUP214, RPL15, JPT1, ZNF493, CTR9, GMPS, ZNF280C, SLC25A5, RCC2, TRIP12, RPL18A, EHMT2, ZC3H14, CTNND1, POLA1, YEATS2, ZC3H15, TFAP4, KRT36, VCL, HAUS6, CDC40, NOL10, NKAP, STRBP, LMNB1, RSL1D1, PAK2, DDX39B, AHCTF1, TMEM33, SENP6, WARS1, ERC1, DDX21, RBM19, ERCC5, IMP3, RPS23, POLH, KRT32, KRT16, ZNF512B, NEFM, ADAR, ZC3H13, PHAX, DPY30, XRN1, LARS1, SNRPA1, NACA, ZNF711, ALB, AP3D1, FIP1L1, PRP4K, ELF2, SFPQ, ARGLU1, TBCE, SHROOM3, HMGN2, AHSA1, TXN, SNRNP200, RREB1, NOP53, KRT6B, ZBTB33, PDIA3, AFDN, BUD31, KRT13, EFHD1, PDAP1, PHF3, ZDBF2, PRMT2IP, FHL1, SMCHD1, COPRS, SNRPD3, RIF1, PCMT1, RFX1, POLK, FOXC1, SRP14, MAGOH, CDK2, GNL3L, TBL3, RPN2, DKC1, MTPN, DDX10, NOC2L, H2BC17, H2AC7, PDCD11, PARN, GTF2A1, PECAM1, NDRG1, NONO, PIAS1, CFAP298, PAF1, DNAJC9, HSPA9, CBX1, CWF19L1, NEDD8-MDP1, CHD6, SKA3, NKRF, CLINT1, RPS6KA2, UBAP2L, PTH2, ZNF146, PPP1R10, CDC73, TLK2, RPS14, SNRPD2, L3MBTL3, SMARCC2, PSMC2, SDCBP, DNAJC17, CRNKL1, SAMHD1, TUBB, ZNF384, PSPC1, KRI1, KANK2, NAT10, H2AX, PABIR2, ANAPC4, EIF4G1, MBD2, ZBTB10, METTL3, TAF15, PRPF6, AKAP1, HTATSF1, IGBP1, DYNC1H1, CHMP2B, PLXNA3, TYRO3, NUSAP1, UTP3, UBR7, IRS4, INCENP, WAPL, CENPF, FRG1, RPL29, INTS13, WDR70, NKX2-1, POM121C, SPEN, NEK9, SUGP1, CDC5L, UFD1, RRP12, NPFFR1, KBTBD7, RRP1B, STX2, CNN2, HDGF, FLI1, SRSF5, EMG1, CHAMP1, EPB41L2, POLA2, PRRC2A, H1-2, LIG3, HSD17B10, ANKRD17, FUBP3, YKT6, EMD, XRN2, CTPS1, SCML2, MPHOSPH8, KMT2D, DNAJC8, PSMD4, UBA52, ARF1, SUMO2, ZEB2, CCDC25, SCAF11, MCM3AP, SAFB, TOPBP1, SF3B1, TRIM33, ELP4, EXOSC9, TRIM28, TPX2, C1orf174, SURF6, RPS25, ZNF292, MECOM, NBR1, KRT17, PGLS, GNL2, GTF3C1, ETAA1, PQBP1, DLGAP5, KRT10, GTF2E2, RNF168, ZNF546, BRWD1, HOXD10, PSMD8, REV3L, POU2F1, MAZ, NOP14, KEAP1, SRSF10, NOP56, MAPRE2, SLBP, CDCA2, EIF3D, EPRS1, XRCC4, ZNF93, HSPD1, SLC16A1, HJURP, GPALPP1, CHAF1B, RBM22, RB1, MGA, NUP50, GCN1, RPL22, CCT4, NR3C1, SFR1, CDK3, COPG1, DNTTIP2, ACIN1, PAPSS1, GTF2E1, TAF2, DEK, CDK8, PRRC2C, RPL10, POLR3C, PSMC5, CREBBP, ZNF813, ZNF502, ORC2, DNMT3A, CDC123, NUP133, FBXO5, RPL4, ZNF608, NOC3L, BAZ2A, USP1, CIC, KHDRBS1, LIN54, FGF13, SPART, KANSL3, PITX2, ZNF507, RPL17, OGFOD1, CDK7, PRPF3, FEN1, PPP4R3B, CCNT1, ZNF451, SYCP2, SRSF4, APBB1, PWP2, RBM5, RPL8, ZC3H4, CDC7, H2AC1, PSME3IP1, TAF3, MNX1, ATRX, FLYWCH2, TRPS1, FGFR4, TIPRL, C1orf35, HDLBP, ZNF638, INTS15, CUEDC2, INTS3, TLN1, ANLN, MEF2D, SLX4, USP15, ZNF226, CWC25, DHX37, TXNL1, PFN1, NUCLEOLIN, KRT7, CA2, XRCC6, FLYWCH1, RBM11, INPP5F, TPTE2, HSP90AA1, ARID5B, EDC4, CDK13, NEMP1, SRSF3, TFCP2, CTCF, UHRF1, PPP1CA, EPC2, HSP90B1, VIM, WTAP, SNRPE, PTBP1, PTBP3, NOPCHAP1, CFDP1, FOXG1, KRT5, TFDP1, ZBTB11, KIFC1, REXO4, NANP, PSMD12, MPP1, ZNF516, FILIP1L, ZMYM4, HOXB9, ITPR2, ZKSCAN3, NELFA, SHTN1, DAXX, RPL34, PDCD5, MYSM1, UBN1, RAI1, NXF1, GON4L, PRPF18, SNAPC4, CCNK, TCF3, RTF1, CENPE, DVL1, KHSRP, EXOSC10, EIF5A, HOXA13, CBX4, AHR, WDHD1, HSPA1L, TUBB6, TNPO1, HNRNPA2B1, ZCCHC8, RGPD3, PRSS1, COPS7A, FAM32A, BST2, AASDH, HEATR1, SNW1, PLEKHA1, PSMD11, VIRMA, HMGA1, ESF1, HDGFL2, NUP62, KIF18A, POGK, EXO1, THRAP3, ALG13, SUPT6H, MED8, KIF11, MCM10, NCAPG2, RNF113A, SMAP1, SMG7, PHF23, ZBTB21, RFC4, ILKAP, BRD4, STMN1, SIX4, MFAP1, CCNB2, VCPIP1, RPS9, CHD2, RBM25, MIS18A, USP14, HNRNPA1L2, RBM6, RAD51AP1, IFIT5, TRIM25, LRP1B, ARID3A, DNMT1, MTBP, KRR1, MACF1, TTC28, GLOD4, ZMYM3, MBTD1, EFTUD2, CSN2, POLE, DNAJB1, ZZZ3, TELO2, GLRX3, SF3A3, S100A8, LRIF1, KRT78, SLC25A3, GATAD2B, SMNDC1, THAP4, XRCC5, SRP68, SUGT1, BRPF3, ZFP82, EXOC4, PPP4R3A, HMCES, UFC1, EPAS1, FAM169A, SMARCA1, CKAP5, NFRKB, ZBTB4, PAEP, RPS3, RGPD4, ZNF136, ARF4, LUC7L3, STAT1, PSIP1, RPS6KA4, GSR, ACOT1, RFC1, ISG20L2, BTAF1, CRKL, HSP90AB1, GNB1, CD2BP2, IRAK1, PPIA, PMS2, RRBP1, WBP4, FNBP4, PCBP1, CWC15, YTHDF2, TUFM, SALL2, STRAP, EIF4H, RANBP6, FN1, SMARCA5, SIN3B, UBE2M, RPL18, SENP3, TRMT6, NPM3, TXNDC5, MNDA, ELL, KDM3A, FAAP20, MICAL3, HNRNPD, NELFCD, ANKRD11, SRRM2, ZHX3, LRP2, RBM15, H3C15, RAD21, CEBPZ, TXNDC12, MORC2, MORC3, NSUN2, CENPH, NIPBL, MACROH2A1, XPC, RPS8, SETD1A, TSNAX, DHX15, SRRM1, TCEA1, BCCIP, SET, TFAP2B, HSPH1, EP400, ATP5F1A, CDK11A, PIAS4, ZNF91, KIN, PRPF31, CASP8AP2, TRAP1, VDAC2, CAD, TOX4, ADNP, IRF2BP2, ZC3H11A, PCYT1A, WASF2, DDX27, DDX5, RPA1, RP9, UTP14C, MARS1, GABPA, CDC27, RLF, FN3KRP, BRCA1, EEF1A1, IK, NUDC, PDS5A, PAXBP1, ZNF675, TXLNG, PHF14, EIF4G2, VDAC3, DHX40, BAP1, PPP6R3, STAT3, CALD1, XAB2, CDK12, DHX16, BRCA2, ZNF667, VRK1, RBM17, MYO1B, PRDX2, CASZ1, PHF10, TASOR, SUB1, SSRP1, HNRNPH3, ZNF568, KIF23, RPL14, RNASEH2A, FSAF1, POT1, SRBD1, YJU2, BBX, TMOD3, HDAC5, CHD5, TUBB4A, CSN3, TCP1, DACH1, MTREX, RPS6KA5, RNASEH2B, MED27, TMPO, PTPN11, RPL21, KIF4A, RAD18, DTL, HNRNPAB, SPC24, PARP1, PHIP, FAN1, PPP2R5D, TUBB2A, UTP14A, MCM3, PHC3, RGPD8, SF3A1, PKM, RPS28, ESCO2, GATAD2A, TRMT1L, SBNO1, ALMS1, EEF1B2, PHF2, ARHGAP11A, NOL8, TTF1, GLYR1, DNAH10, SF1, KRT38, HPRT1, HBS1L, RADX, ZC3H18, SON, SMTN, ARID2, RBM10, LALBA, RTF2, SERBP1, KIF18B, CCDC171, MSH6, PAPOLA, TUBA1B, PHF20L1, ZNF770, CCT2, DVL2, PKLR, KMT2A, CAST, HMGB1, MCM4, EDF1, BRD1, LAS1L, ZNF257, PPM1D, ELF1, MPHOSPH10, ASXL3, ZNF528, NRBF2, DEPDC1B, POGZ, CCT5, FANCD2, TTC33, EZR, PRIM2, HNRNPA1, UNC45A, PRDX6, ECD, ZNF8, HYPK, KIAA1143, CHD9, IGF2BP1, NUDT19, MYH10, FUBP1, PRC1, WIPI2, HEXIM1, KIF2A, INTS12, RPS2, WASHC2A, CREB1, ZNF106, USP36, RBM20, RPL13, RPS20, COMMD8, CCDC43, SUMO4, LCOR, ATXN2L, EMSY, KRT9, HNRNPA3, PUF60, C1orf198, ZNF609, E2F6, DEAF1, ANAPC1, ZNF708, KRT85, RSBN1, MCCC1, TAF6, ERCC4, TRIR, ZEB1, SSB, KRT6C, CLSPN, NPM1, BCORL1, GART, EHMT1, TBX18, KRT14, EEF2, ZNF680, ATAD2, BAG2, BPTF, ZNF318, ZMYM2, MAP7D3, CDCA8, CAPZB, CSTF2T, DDX3Y, NELFE, VBP1, ZFHX4, PHC1, BRD3, NBN, DNAH14, RBMX2, CBX5, RBM26, BLM, SLX9, BYSL, MIDEAS, ZFP1, NOL9, GPATCH4, CDH2, ASF1B, FANCI, NFIA, ERCC1, CCNT2, RSRC2, UTP4, OPTN, ATF7IP, INTS9, GTSE1, BAZ2B, ENSA, POLD1, DDX54, TAGLN2, NSD1, TPR, TADA3, ERBIN, MB21D2, ZNF687, BCL7C, MSL3, HNRNPH1, GPATCH11, PRRC2B, TUBB4B, DDX52, SPDL1, CHMP4B, RECQL5, PHF6, EPB41L3, TCF20, AATF, EYA3, ACOT9, SRCAP, GNL3, SEC61A2, JMJD1C, MNAT1, RBM41, NOP2, UIMC1, HNRNPL, MTA2, SATB1, ZNF624, ELAVL1, RNF8, ZNF592, NCOR2, MTA1, ZNF267, AFF4, HACD3, ZNF429, CDC23, SLFN11, ZNF207, CNIH4, MKI67, RPS6, EIF4A1, ASPM, ALDH18A1, TLK1, WAC, SART1, DES, RAN, PHB1, GIGYF2, CSTF2, FLNA, ATG2B, TFIP11, SIN3A, ZNF776, RPL6, PDLIM1, CEP170, DCLRE1B, ESS2, BEND3, BRF1, FTO, SRFBP1, CUL4B, RACGAP1, THBS1, RPLP2, CSN1S1, CTTN, KRT1, POTEE, XPO5, BCLAF1, RPRD2, SERPINB12, ERICH1, TEX10, SDE2, MCM7, NR2C1, BICRA, LZIC, PCCB, HNRNPK, HRNR, PRMT7, BUD13, NOSIP, RPAP3, CCT8, PNN, HP1BP3, TTLL12, ZNF85, GTF3C4, OGT, ZBED4, BRIP1, LYAR, NCOA6, ZFR, H2AC4, FLG2, BUB1B, NAP1L1, PRSS3, DST, ABCD3, CHAF1A, HNRNPDL, ZNF512, SAP30BP, ZBTB35, IGF2BP2, NUP98, ZMYND8, NPAT, SPAG7, RANBP3, ATG4C, RRS1, EIF5, FGA, DFFA, H4C15, BRD8, DUT, MLLT1, NUDT5, ZNF92, UNG, PPP1R2, E2F3, ZNF518A, TERF2, RNF40, TRIM24, PARG, RBBP6, WDR36, RPS7, SNAP29, GPX1, NR2C2, SAP130, TAF7, WWOX, COPA, DDX50, ACTA1, RNGTT, ARID1B, CSTPP1, TARDBP, ANXA1, DDX41, C11orf58, KNOP1, ZNF830, TSHZ3, DGCR8, RPL5, ARID1A, ZNF217, E2F8, MEPCE, TECR, BCL2L2-PABPN1, PPP2R2A, WRN, KANSL1, WDR3, GPATCH1, NIFK, ZNF280D, GSE1, COPB1, SMC4, CAPZA2, HDAC1, ZNF703, NOL11, FAAH, TAF9B, UBA2, POLR3D, MYH9, TAF4, ATAD2B, STT3A, LTV1, RPL7, HAP1, MRTFB, NCBP3, MECP2, ADAM8, CCDC174, GTF2H2C_2, VARS1, IPO5, KDM4B, CHD4, NSD2, TOP1, CCAR1, MYOCD, TP53, SLC25A6, CAND1, EPB41, EPPK1, LARP1, MAK16, ARNT, KRT6A, IPO9, PNISR, HIVEP1, KRT2, COPG2, UBE2O, TIMELESS, PDCD4, DHX34, CCDC47, OR2G2, C9orf78, CPSF3, USP48, RNF20, PC, RBM33, RALYL, VPS72, PCF11, PRRC1, RBMXL1, MT-ATP6, ORC3, TANGO6, SART3, RBM28, RALY, TTN, HCFC1, KDM5A, SMARCAD1, ZNF148, ANGEL2, SIRT1, TLE3, ZNF195, GAPDH, BAZ1B, DR1, CMTR1, UACA, CACUL1, RSF1, PHF12, SF3B2, TAF9, CDIPT, SUGP2, RGPD6, GTF2B, SCAF4, ATAD5, KPNB1, UBR4, SCAF8, API5, MDC1, HSPA1A, SAFB2, ZNF644, BOLA2, HUWE1, NUDT21, NOL6, KRT4, RBM12, CCT6A, N4BP1, RPL3, TAF1, RING1, DDX55, SUPT5H, ZFC3H1, ANKHD1, TNFRSF4, SMARCE1, MRE11, BTF3, GMEB2, LCE1D, ZNF326, NCAPG, ARK2N, PCNP, PPME1, CPSF6, ZNF12, YTHDC2, TKT, DHX8, ALKBH5, MYBL2, NAP1L4, SLC4A1AP, PPIL2, JPT2, KRT86, LDHB, CACTIN, YWHAE, RRP8, ARPIN-AP3S2, CBX8, DHX38, PML, RIOK1, POLDIP3, ARFGAP1, HINT1, MUC19, WDR43, NOM1, ZMYM1, CENPT, UVSSA, NACC1, WDR5, SYNCRIP, CD2AP, UCHL1, INTS4, TNPO2, BDP1, SYMPK, H2BC18, SSR4, BCL7A, ATF3, PRR12, PLPBP, PPAN-P2RY11, COX17, KNL1, RPL7A, HSF2, BOD1L1, STAU2, ZFP91, UTP18, CUL4A, HOMEZ, SETD2, MATR3, XRCC1, NKAPL, SARNP, CAPZA1, YWHAB, DIDO1, WBP11, MICALL1, IPMK, GPATCH8, DROSHA, DHX9, SETX, PRPF8, H2BC26, E2F7, BRD9, WIZ, HNRNPM, EIF4G3, ZNF536, HNRNPC, YY1, PBRM1, RRP15, FGFR1, ILF3, DHPS, BMS1, CCDC71L, NUMA1, MASTL, SALL1, RANBP2, PES1, SLC1A5, TBC1D15, MYL6, PLEC, GTF2I, IPO7, GTPBP4, HMGXB4, ZNF273, AKAP12, HDAC2, HLCS, ANKRD26, ZNF174, STAU1, CDK1, MBD4, UQCRC1, GPKOW, GTF3C3, PPM1G, FGB, CHERP, HNRNPR, TRMT5, USP28, CDKN2AIP, CHMP5, TFDP2, RBM27, OGA, LRTM3, ELOA, LCORL, BRD2, TCF7L2, ICE1, FOXM1, ZMAT2, MBD3, PRKDC, HELLS, DPP4, SRRT, ZSCAN18, SLU7, PTGES3, KIF4B, TFE3, JUN, ANP32E, NKAPD1, BCOR, DDX3X, DDX17, PRDX1, WDR18, PFN2, LEO1, ZBTB9, HNRNPCL1, ZNF780A, RPL7L1, ENO1, YLPM1, GTF2F2, MSH3, GNAT1, NARF, NUP153, CCNA1, CBX3, GTF2F1, BRIX1, NUFIP2, ZNF655, AP2S1, CWC22, EME1, CSNK1E, BOP1, MCM6, NSRP1, S100A11, SLK, ZRANB2, NUCKS1, ZNF160, TTK, RHEB, ELAC2, LYZ, H2AC19, RPP38, PSMC4, NFAT5, GCFC2, RBMX, AHNAK, RPS11, PRDM2, JUP, YY1AP1, ZNF281, RSBN1L, LEMD3, NASP, FOXK1, LIG1, WDR73, PDS5B, TBCB, ZSCAN20, RNF169, RPL19, PPIL4, PRCC, CDCA5, SFSWAP, ACACB, IWS1, GTF3C5, RPL27A, TOR1AIP1, EFHD2, RAVER1, FUS, DDX49, MCM9, TUBA1A
